Paper: PMC11681603
Source: Rummagene, which extracts columns of genes from supplementary tables. Genes are given as human symbols even where the study used another organism, and not in the table's order.

Column: JAH3-13-e035498-s001.pdf-5-DNMT3A
Genes (7): JAK2, SF3B1, DNMT3A, PPM1D, PHIP, GNAS, SRSF2

Column: JAH3-13-e035498-s001.pdf-7-Unnamed_0
Genes (7): PHIP, ASXL1, CBL, DNMT3A, IDH2, PPM1D, TET2

Column: JAH3-13-e035498-s001.pdf-20-DNMT3A
Genes (10): PHIP, GNAS, SF3B1, SRSF2, ASXL1, PPM1D, JAK2, TET2, ZRSR2, TP53

Column: JAH3-13-e035498-s001.pdf-21-4
Genes (11): ASXL1, SF3B1, PPM1D, TET2, ZRSR2, TP53, SRSF2, GNAS, JAK2, DNMT3A, PHIP
